Paper: PMC4206990
Gene lists read by software from the paper's tables and supplementary files (Rummagene). Names were converted to human gene symbols, whatever the organism studied; row order is not kept.

Column: fcell-02-00042.nxml--Antibodies
Genes (12): NT5E THY1 CD81 KIT CD34 PECAM1 TNNT2 MYH7 PTPRC PROM1 CD44 ITGB1
